Paper: PMC9429889
Gene lists read by software from the paper's tables and supplementary files (Rummagene). Names were converted to human gene symbols, whatever the organism studied; row order is not kept.

Column: msphere.00231-22-s0004.xlsx-Sheet1-metagenome_sample
Genes (18): FAU, PSMD1, RPS13, RPS15, RPS16, RPS17, RPS18, RPS19, RPS20, RPS21, RPS23, RPS24, RPS25, RPS26, RPS27, RPS28, RPS29, RPS5
